Paper: PMC8290606
Gene lists read by software from the paper's tables and supplementary files (Rummagene). Names were converted to human gene symbols, whatever the organism studied; row order is not kept.

Column: 12885_2021_8559_MOESM1_ESM.xlsx-Table_S1_60_ferroptosis-related-ferrotosis-related_genes
Caption: articles were retrieved, in which 60 ferroptosis-related genes were identified and are presented in **Supplementary Table S1**  Additional file 1
Genes (60): NOX1 NCOA4 CS CISD1 ACACA CARS1 AIFM2 CD44 ALOX12 CBS EMC2 PHKG2 SAT1 ZEB1 AKR1C3 GLS2 TP53 ALOX15 RPL8 GCLM DPP4 ABCC1 NQO1 SLC7A11 FTH1 GOT1 CHAC1 GCLC SLC1A5 STEAP3 NFS1 KEAP1 FDFT1 HSBP1 AKR1C1 ACSF2 LPCAT3 ACO1 ACSL3 ALOX5 G6PD TFRC SQLE NFE2L2 FADS2 PEBP1 HMOX1 HMGCR ACSL4 MT1G FANCD2 GSS ATP5MC3 HSPB1 AKR1C2 CRYAB GPX4 IREB2 PGD PTGS2

Column: 12885_2021_8559_MOESM1_ESM.xlsx-Table_S2_Annotated_gene_sets_fo-CD83
Caption: articles were retrieved, in which 60 ferroptosis-related genes were identified and are presented in **Supplementary Table S1**  Additional file 1
Genes (27): CD40 PMCH CXCL10 B2M DDX4 EVI2B IDO1 CLEC4C CD4 CCL17 CD8A HLA-E BTLA ITM2C PRF1 KLRC1 BACH2 VSIR CCL5 CCL16 IFNG GPR146 CD1A IL12RB2 CD2 PDCD1 CMA1

Column: 12885_2021_8559_MOESM1_ESM.xlsx-Table_S2_Annotated_gene_sets_fo-LAMP3
Caption: articles were retrieved, in which 60 ferroptosis-related genes were identified and are presented in **Supplementary Table S1**  Additional file 1
Genes (25): KLRF1 CXCL13 TBX21 CXCR3 IFIT1 TMPRSS6 VSIR PLAT CD19 CD68 TPO CD1E MS4A2 CCL22 BANK1 LAG3 GZMA CD38 SELP HLA-A HSD17B11 CD226 LAIR2 CD58 CD274

Column: 12885_2021_8559_MOESM1_ESM.xlsx-Table_S2_Annotated_gene_sets_fo-CCL1
Caption: articles were retrieved, in which 60 ferroptosis-related genes were identified and are presented in **Supplementary Table S1**  Additional file 1
Genes (22): CLEC5A LGALS9 HLA-C CTSC IFIT2 CD70 CD209 GZMB SMAD2 THEMIS2 CD8B TAP1 CCND1 AHR TGFBR2 TPSAB1 KDM6B CTLA4 CXCR5 BLK CD160 CD27

Column: 12885_2021_8559_MOESM1_ESM.xlsx-Table_S2_Annotated_gene_sets_fo-Unnamed_5
Caption: articles were retrieved, in which 60 ferroptosis-related genes were identified and are presented in **Supplementary Table S1**  Additional file 1
Genes (18): LGMN MEGF9 PDCD1LG2 IL3RA LAPTM4B TNFRSF9 IFIT3 CCL13 ICOSLG CXCR6 CD28 CXCL2 CXCL10 BTLA GLYR1 STAT4 CYBB CD244

Column: 12885_2021_8559_MOESM1_ESM.xlsx-Table_S2_Annotated_gene_sets_fo-Unnamed_6
Caption: articles were retrieved, in which 60 ferroptosis-related genes were identified and are presented in **Supplementary Table S1**  Additional file 1
Genes (16): CD79A GATA3 CCL14 CD274 SLAMF1 CD38 IRF7 NECTIN3 TFRC MNDA HLA-DQB1 CXCL13 FUCA1 CD40LG ICOS PLAUR

Column: 12885_2021_8559_MOESM1_ESM.xlsx-Table_S2_Annotated_gene_sets_fo-Unnamed_7
Caption: articles were retrieved, in which 60 ferroptosis-related genes were identified and are presented in **Supplementary Table S1**  Additional file 1
Genes (17): CD79B GPNMB RNF145 CD80 ISG20 HLA-DQB2 TNFSF14 ICOS IL12RB2 CXCL9 IL26 TGFBR3 NLRP12 CTLA4 F5 AIM2 IRF8

Column: 12885_2021_8559_MOESM1_ESM.xlsx-Table_S2_Annotated_gene_sets_fo-Unnamed_8
Caption: articles were retrieved, in which 60 ferroptosis-related genes were identified and are presented in **Supplementary Table S1**  Additional file 1
Genes (16): TIGIT MX1 MMP7 GNLY TNFSF15 HS3ST2 PDCD1LG2 LILRA4 IL11RA HLA-DQA2 LTA FCRL1 NETO2 PADI4 SLAMF1 HAVCR2

Column: 12885_2021_8559_MOESM1_ESM.xlsx-Table_S2_Annotated_gene_sets_fo-Unnamed_9
Caption: articles were retrieved, in which 60 ferroptosis-related genes were identified and are presented in **Supplementary Table S1**  Additional file 1
Genes (16): ICAM1 LGMN CCL11 ADAT2 KLRD1 TIGIT HLA-DQA1 MX2 GZMB FCRL3 CSF2 TNFSF18 SELL LAG3 PHEX TNFRSF18

Column: 12885_2021_8559_MOESM1_ESM.xlsx-Table_S2_Annotated_gene_sets_fo-Unnamed_10
Caption: articles were retrieved, in which 60 ferroptosis-related genes were identified and are presented in **Supplementary Table S1**  Additional file 1
Genes (15): HLA-A TNFSF4 IRF4 MX2 TRANK1 TNFRSF25 CHST2 LAIR1 HVCN1 MMP9 IFNG CD70 RSAD2 PLD4 IL4I1

Column: 12885_2021_8559_MOESM1_ESM.xlsx-Table_S2_Annotated_gene_sets_fo-Unnamed_11
Caption: articles were retrieved, in which 60 ferroptosis-related genes were identified and are presented in **Supplementary Table S1**  Additional file 1
Genes (14): RALGPS2 TNFRSF4 IL33 IL12A TNFSF8 CTLA4 CXCL9 TM4SF19 TNFSF10 HLA-DMA TNFSF9 PRKCQ TIGIT PTCRA

Column: 12885_2021_8559_MOESM1_ESM.xlsx-Table_S2_Annotated_gene_sets_fo-Unnamed_12
Caption: articles were retrieved, in which 60 ferroptosis-related genes were identified and are presented in **Supplementary Table S1**  Additional file 1
Genes (9): TNFRSF8 ANXA1 HLA-DOB IL12B NFE2L3 FCRL5 ICOSLG CXCL12 TNFSF9

Column: 12885_2021_8559_MOESM1_ESM.xlsx-Table_S2_Annotated_gene_sets_fo-Unnamed_13
Caption: articles were retrieved, in which 60 ferroptosis-related genes were identified and are presented in **Supplementary Table S1**  Additional file 1
Genes (8): SIRPG HLA-DRB1 KIR3DL1 IRF1 CXCL10 TLR2 LIMA1 TNFRSF9

Column: 12885_2021_8559_MOESM1_ESM.xlsx-Table_S2_Annotated_gene_sets_fo-Unnamed_14
Caption: articles were retrieved, in which 60 ferroptosis-related genes were identified and are presented in **Supplementary Table S1**  Additional file 1
Genes (8): CD86 PLA2G2D TNFSF14 BMPER IL1R2 HFE PRF1 LPXN

Column: 12885_2021_8559_MOESM1_ESM.xlsx-Table_S2_Annotated_gene_sets_fo-Unnamed_15
Caption: articles were retrieved, in which 60 ferroptosis-related genes were identified and are presented in **Supplementary Table S1**  Additional file 1
Genes (7): IL2RG ITGA2 ICOS PDCD1 HLA-B STAT1 BMP8A

Column: 12885_2021_8559_MOESM1_ESM.xlsx-Table_S2_Annotated_gene_sets_fo-Unnamed_16
Caption: articles were retrieved, in which 60 ferroptosis-related genes were identified and are presented in **Supplementary Table S1**  Additional file 1
Genes (7): TBX21 HLA-DRB5 CCL5 CXCL11 HSDL2 LAIR1 MX1

Column: 12885_2021_8559_MOESM1_ESM.xlsx-Table_S2_Annotated_gene_sets_fo-Unnamed_17
Caption: articles were retrieved, in which 60 ferroptosis-related genes were identified and are presented in **Supplementary Table S1**  Additional file 1
Genes (6): IL21R HTATIP2 HLA-DOA TNFRSF8 HMOX1 LCK

Column: 12885_2021_8559_MOESM1_ESM.xlsx-Table_S2_Annotated_gene_sets_fo-Unnamed_18
Caption: articles were retrieved, in which 60 ferroptosis-related genes were identified and are presented in **Supplementary Table S1**  Additional file 1
Genes (6): TRAF3IP3 CD276 HLA-DPB1 IL17B TNFSF15 FKBP1A

Column: 12885_2021_8559_MOESM1_ESM.xlsx-Table_S2_Annotated_gene_sets_fo-Unnamed_19
Caption: articles were retrieved, in which 60 ferroptosis-related genes were identified and are presented in **Supplementary Table S1**  Additional file 1
Genes (6): TIGIT CD86 TNFRSF14 TNFRSF9 HLA-DRA TIRAP

Column: 12885_2021_8559_MOESM1_ESM.xlsx-Table_S2_Annotated_gene_sets_fo-Unnamed_20
Caption: articles were retrieved, in which 60 ferroptosis-related genes were identified and are presented in **Supplementary Table S1**  Additional file 1
Genes (5): IL33 ILF2 CCR8 MAL IDO2

Column: 12885_2021_8559_MOESM1_ESM.xlsx-Table_S2_Annotated_gene_sets_fo-Unnamed_21
Caption: articles were retrieved, in which 60 ferroptosis-related genes were identified and are presented in **Supplementary Table S1**  Additional file 1
Genes (5): CX3CR1 CD276 LTA LILRB1 PTGES

Column: 12885_2021_8559_MOESM1_ESM.xlsx-Table_S2_Annotated_gene_sets_fo-Unnamed_22
Caption: articles were retrieved, in which 60 ferroptosis-related genes were identified and are presented in **Supplementary Table S1**  Additional file 1
Genes (6): DOK2 CCR8 HLA-F CD40 SLC35F2 TNFRSF12A

Column: 12885_2021_8559_MOESM1_ESM.xlsx-Table_S2_Annotated_gene_sets_fo-Unnamed_23
Caption: articles were retrieved, in which 60 ferroptosis-related genes were identified and are presented in **Supplementary Table S1**  Additional file 1
Genes (6): SCARB1 TNFSF12 IL21R TNFRSF4 HLA-G CD6

Column: 12885_2021_8559_MOESM1_ESM.xlsx-Table_S2_Annotated_gene_sets_fo-Unnamed_24
Caption: articles were retrieved, in which 60 ferroptosis-related genes were identified and are presented in **Supplementary Table S1**  Additional file 1
Genes (6): PAG1 CSF3 AHCYL1 TNFSF14 CD14 HLA-DMB

Column: 12885_2021_8559_MOESM1_ESM.xlsx-Table_S2_Annotated_gene_sets_fo-Unnamed_25
Caption: articles were retrieved, in which 60 ferroptosis-related genes were identified and are presented in **Supplementary Table S1**  Additional file 1
Genes (6): TNFSF4 LAX1 SOCS2 BLNK HLA-DPA1 HHLA2

Column: 12885_2021_8559_MOESM1_ESM.xlsx-Table_S2_Annotated_gene_sets_fo-Unnamed_26
Caption: articles were retrieved, in which 60 ferroptosis-related genes were identified and are presented in **Supplementary Table S1**  Additional file 1
Genes (5): IFIT3 PLEK BMP3 ETV7 CD244

Column: 12885_2021_8559_MOESM1_ESM.xlsx-Table_S2_Annotated_gene_sets_fo-Unnamed_27
Caption: articles were retrieved, in which 60 ferroptosis-related genes were identified and are presented in **Supplementary Table S1**  Additional file 1
Genes (5): PIK3CD BCL2L1 CD274 RETNLB CX3CL1

Column: 12885_2021_8559_MOESM1_ESM.xlsx-Table_S2_Annotated_gene_sets_fo-Unnamed_28
Caption: articles were retrieved, in which 60 ferroptosis-related genes were identified and are presented in **Supplementary Table S1**  Additional file 1
Genes (5): HAVCR2 BMP5 RRAGB IFIT2 SLAMF1

Column: 12885_2021_8559_MOESM1_ESM.xlsx-Table_S2_Annotated_gene_sets_fo-Unnamed_29
Caption: articles were retrieved, in which 60 ferroptosis-related genes were identified and are presented in **Supplementary Table S1**  Additional file 1
Genes (5): XCL1 ISG15 CD27 ACSL4 CXCR2

Column: 12885_2021_8559_MOESM1_ESM.xlsx-Table_S2_Annotated_gene_sets_fo-Unnamed_30
Caption: articles were retrieved, in which 60 ferroptosis-related genes were identified and are presented in **Supplementary Table S1**  Additional file 1
Genes (5): OAS2 BTLA GPR171 TNFRSF10D CHRNA6

Column: 12885_2021_8559_MOESM1_ESM.xlsx-Table_S2_Annotated_gene_sets_fo-Unnamed_31
Caption: articles were retrieved, in which 60 ferroptosis-related genes were identified and are presented in **Supplementary Table S1**  Additional file 1
Genes (5): BATF LGALS9 BMP2 REL XCL2

Column: 12885_2021_8559_MOESM1_ESM.xlsx-Table_S2_Annotated_gene_sets_fo-Unnamed_32
Caption: articles were retrieved, in which 60 ferroptosis-related genes were identified and are presented in **Supplementary Table S1**  Additional file 1
Genes (5): TMIGD2 OAS3 TBX21 CXCL14 LAX1

Column: 12885_2021_8559_MOESM1_ESM.xlsx-Table_S2_Annotated_gene_sets_fo-Unnamed_33
Caption: articles were retrieved, in which 60 ferroptosis-related genes were identified and are presented in **Supplementary Table S1**  Additional file 1
Genes (5): CD2 ADPRH CD28 CCL28 CD44

Column: 12885_2021_8559_MOESM1_ESM.xlsx-Table_S2_Annotated_gene_sets_fo-Unnamed_34
Caption: articles were retrieved, in which 60 ferroptosis-related genes were identified and are presented in **Supplementary Table S1**  Additional file 1
Genes (5): PPARG TNFRSF4 CXCL3 CD48 CD53

Column: 12885_2021_8559_MOESM1_ESM.xlsx-Table_S2_Annotated_gene_sets_fo-Unnamed_35
Caption: articles were retrieved, in which 60 ferroptosis-related genes were identified and are presented in **Supplementary Table S1**  Additional file 1
Genes (5): ANKRD10 TNFRSF25 KLHL6 BST2 BMP6

Column: 12885_2021_8559_MOESM1_ESM.xlsx-Table_S2_Annotated_gene_sets_fo-Unnamed_36
Caption: articles were retrieved, in which 60 ferroptosis-related genes were identified and are presented in **Supplementary Table S1**  Additional file 1
Genes (5): OAS1 CD274 CD40LG SLAMF6 CCL21

Column: 12885_2021_8559_MOESM1_ESM.xlsx-Table_S2_Annotated_gene_sets_fo-Unnamed_37
Caption: articles were retrieved, in which 60 ferroptosis-related genes were identified and are presented in **Supplementary Table S1**  Additional file 1
Genes (5): CXCL9 NOX1 ADORA2A CD40 CASP1

Column: 12885_2021_8559_MOESM1_ESM.xlsx-Table_S2_Annotated_gene_sets_fo-Unnamed_38
Caption: articles were retrieved, in which 60 ferroptosis-related genes were identified and are presented in **Supplementary Table S1**  Additional file 1
Genes (5): CCL23 SIT1 PLA2G2A VTCN1 LY75

Column: 12885_2021_8559_MOESM1_ESM.xlsx-Table_S2_Annotated_gene_sets_fo-Unnamed_39
Caption: articles were retrieved, in which 60 ferroptosis-related genes were identified and are presented in **Supplementary Table S1**  Additional file 1
Genes (5): NPTN IL6 CD160 IFIT1 TNFRSF4

Column: 12885_2021_8559_MOESM1_ESM.xlsx-Table_S2_Annotated_gene_sets_fo-Unnamed_40
Caption: articles were retrieved, in which 60 ferroptosis-related genes were identified and are presented in **Supplementary Table S1**  Additional file 1
Genes (5): CD79A IFITM3 CD44 SSTR3 TNFRSF18

Column: 12885_2021_8559_MOESM1_ESM.xlsx-Table_S2_Annotated_gene_sets_fo-Unnamed_41
Caption: articles were retrieved, in which 60 ferroptosis-related genes were identified and are presented in **Supplementary Table S1**  Additional file 1
Genes (5): IL1RN IL17RD GRSF1 CD247 TNFSF18
